Paper: PMC9678921
Gene lists read by software from the paper's tables and supplementary files (Rummagene). Names were converted to human gene symbols, whatever the organism studied; row order is not kept.

Column: fcvm-09-1037370.nxml--Unnamed_0
Caption: intronic and two PolyPhen-predicted benign variants were discarded. The disease-relevant variants are presented in **Table 1**  Genomic variants found in Subject APRKAG2GCKRAPOBTTNPKP2
Genes (5): APOB GCKR PKP2 PRKAG2 TTN
